Paper: PMC3835490
Source: Rummagene, which extracts columns of genes from supplementary tables. Genes are given as human symbols even where the study used another organism, and not in the table's order.

Column: MI2013-540370.nxml--Systematic_name
Caption: beta (CCL) families) and exert their biological functions by binding to G protein-coupled receptors [5**2**]  Beta-chemokine expression in Duchenne muscular dystrophy and its mouse modelMCP-1MIP-1 alphaRANTESMCP-3MCP-2MIP-1 gammaeotaxinTARC
Genes (7): CCL11 CCL17 CCL2 CCL3 CCL5 CCL7 CCL8

Column: MI2013-540370.nxml--Common_name
Genes (6): CCL11 CCL17 CCL2 CCL5 CCL7 CCL8
